Paper: PMC3905290
Gene lists read by software from the paper's tables and supplementary files (Rummagene). Names were converted to human gene symbols, whatever the organism studied; row order is not kept.

Column: 1743-0003-11-4.nxml--Level_of_lesion
Caption: Participant enrollment started in March 2009, and the final participant completed training in April 20**1**  Subjects’ characteristicsC4T8T11T4C6C5
Genes (5): C4A, C5, C6, CD2, CD4
